Paper: PMC8088054
Source: Rummagene, which extracts columns of genes from supplementary tables. Genes are given as human symbols even where the study used another organism, and not in the table's order.

Column: 13073_2021_877_MOESM3_ESM.xlsx-Table_S3a-Unnamed_3
Caption: 1: Fig. S1. Discovery EWAS meta-analyses included up to 5428 individuals, with 2879 AA, 17**3**  Additional file 3: Supplementary Tables. Tables S1 to S5. Descriptive characteristics, quality control and processing, and results
Genes (43): TESMIN, SDK2, WIPF3, ZFPM1, ABTB2, MFSD2A, ARID5B, GRM8, RNF26, SDHAF4, GFOD1, SLC29A1, N4BP1, ARHGEF10L, SYNGAP1, KLF13, SLC75A1, BDH1, HSP90AA1, DSCAML1, CD9, POR, BBX, EHD1, ST8SIA4, RPH3AL, RPS3, FAM163B, RPTOR, CHLSN, KIAA1586, KANK1, XYLT1, MZB1, GDPD3, IGSF9B, AGXT, ADAMTS17, CD82, SHANK2, SPARC, CDH3, SH3BP4

Column: 13073_2021_877_MOESM3_ESM.xlsx-Table_S4-Unnamed_3
Genes (10): TNRC18, LDB2, PTP4A3, BAHCC1, CSRNP1, KIAA1549L, LRP8, LRRFIP1, DAZAP1, JAZF1

Column: 13073_2021_Article_877.nxml--Unnamed_3
Caption: identified in trans-ethnic analyses were also present in one or more ethnic groups (Fig. **1**)  Main findings from trans-ethnic EWAS meta-analyses for 13 replicated DMPsGeneMFSD10SPARCSLC29A1CYP2C9, CYPC19TESMINRPS3HSP90AA1ZNF20, ZNF788PLOC284454, MIR23
Genes (6): SLC29A1, SPARC, TESMIN, SLC75A1, HSP90AA1, RPS3
